Paper: PMC5058770
Source: Rummagene, which extracts columns of genes from supplementary tables. Genes are given as human symbols even where the study used another organism, and not in the table's order.

Column: oncotarget-07-31454.nxml--Variables
Genes (6): ASXL1, CTNNA1, DNMT3A, GATM, RUNX1, SRSF2
